Paper: PMC6174355
Gene lists read by software from the paper's tables and supplementary files (Rummagene). Names were converted to human gene symbols, whatever the organism studied; row order is not kept.

Column: mmc2.xlsx-Table_S1-Gene
Caption: [MIM: 220400], JLNS1 [MIM: 612347], and Wolfram (WFS1 [MIM: 222300], WFS2 [MIM: 604928]) syndromes (**Table S1**)  Data S1. Tables S1–S7
Genes (146): ACTG1, ADCY1, ADGRV1, AIFM1, ALMS1, ATP2B2, ATP6V1B1, BDP1, BSND, CABP2, CACNA1D, CCDC50, CD164, CDC14A, CDH23, CEACAM16, CIB2, CISD2, CLDN14, CLIC5, CLPP, CLRN1, COCH, COL11A1, COL11A2, COL2A1, COL4A3, COL4A4, COL4A5, COL4A6, COL9A1, COL9A2, CRYM, DCDC2, DIABLO, DIAPH1, DIAPH3, DSPP, EDN3, EDNRB, ELMOD3, EPS8, EPS8L2, ESPN, ESRRB, EYA1, EYA4, FGF3, FGFR1, FGFR2, FOXI1, GATA3, GIPC3, GJB2, GJB3, GPSM2, GRHL2, GRXCR1, GRXCR2, HARS2, HGF, HOMER2, HSD17B4, ILDR1, KARS1, KCNE1, KCNJ10, KCNQ1, KCNQ4, KITLG, LARS2, LHFPL5, LOXHD1, LOXL3, LRTOMT, MARVELD2, MCM2, MET, MITF, MSRB3, MYH14, MYH9, MYO15A, MYO3A, MYO6, MYO7A, NARS2, NLRP3, OPA1, OSBPL2, OTOA, OTOF, OTOG, OTOGL, P2RX2, PAX3, PCDH15, PDZD7, PEX1, PEX6, PJVK, PNPT1, POLR1C, POLR1D, POU3F4, POU4F3, PRPS1, PTPRQ, RDX, RIPOR2, ROR1, S1PR2, SERPINB6, SIX1, SIX5, SLC17A8, SLC22A4, SLC26A4, SLC26A5, SLITRK6, SMPX, SNAI2, SOX10, STRC, SYNE4, TBC1D24, TBX1, TCOF1, TECTA, TECTB, TIMM8A, TJP2, TMC1, TMEM132E, TMIE, TMPRSS3, TNC, TPRN, TRIOBP, TSPEAR, TWNK, USH1C, USH1G, USH2A, WFS1, WHRN

Column: mmc2.xlsx-Table_S2-GENE
Caption: [MIM: 220400], JLNS1 [MIM: 612347], and Wolfram (WFS1 [MIM: 222300], WFS2 [MIM: 604928]) syndromes (**Table S1**)  Data S1. Tables S1–S7
Genes (6): CLRN1, GJB2, MYO15A, OTOF, PEX6, SLC26A4

Column: mmc2.xlsx-Table_S3-Gene; mmc2.xlsx-Table_S4-Gene
Caption: [MIM: 220400], JLNS1 [MIM: 612347], and Wolfram (WFS1 [MIM: 222300], WFS2 [MIM: 604928]) syndromes (**Table S1**)  Data S1. Tables S1–S7
Genes (48): ATP2B2, ATP6V1B1, BSND, CDH23, CLDN14, COL11A1, COL11A2, COL2A1, COL4A3, COL4A5, DIAPH1, DSPP, ESRRB, EYA4, FGFR1, GJB2, GJB3, GJB6, KCNE1, KCNQ4, LOXHD1, LOXL3, LRTOMT, MYH14, MYH9, MYO15A, MYO3A, MYO6, MYO7A, NLRP3, OTOF, PCDH15, PEX1, PEX6, POU3F4, SLC17A8, SLC26A4, SLC26A5, STRC, TCOF1, TECTA, TMC1, TMPRSS3, TRIOBP, USH1C, USH1G, USH2A, WFS1

Column: mmc2.xlsx-Table_S5-GENE
Caption: [MIM: 220400], JLNS1 [MIM: 612347], and Wolfram (WFS1 [MIM: 222300], WFS2 [MIM: 604928]) syndromes (**Table S1**)  Data S1. Tables S1–S7
Genes (146): ACTG1, ADCY1, ADGRV1, AIFM1, ALMS1, ATP2B2, ATP6V1B1, BDP1, BSND, CABP2, CACNA1D, CCDC50, CD164, CDC14A, CDH23, CEACAM16, CIB2, CISD2, CLDN14, CLIC5, CLPP, CLRN1, COCH, COL11A1, COL11A2, COL2A1, COL4A3, COL4A4, COL4A5, COL4A6, COL9A1, COL9A2, CRYM, DCDC2, DIABLO, DIAPH1, DIAPH3, DSPP, EDN3, EDNRB, ELMOD3, EPS8, EPS8L2, ESPN, ESRRB, EYA1, EYA4, FGF3, FGFR1, FGFR2, FOXI1, GATA3, GIPC3, GJB2, GJB3, GJB6, GPSM2, GRHL2, GRXCR1, GRXCR2, HARS2, HGF, HOMER2, HSD17B4, ILDR1, KARS1, KCNE1, KCNJ10, KCNQ1, KCNQ4, KITLG, LARS2, LHFPL5, LOXHD1, LOXL3, LRTOMT, MARVELD2, MCM2, MET, MITF, MSRB3, MYH14, MYH9, MYO15A, MYO3A, MYO6, MYO7A, NARS2, NLRP3, OPA1, OSBPL2, OTOA, OTOF, OTOG, OTOGL, P2RX2, PAX3, PCDH15, PDZD7, PEX1, PEX6, PJVK, PNPT1, POLR1C, POLR1D, POU3F4, POU4F3, PRPS1, PTPRQ, RDX, RIPOR2, ROR1, S1PR2, SERPINB6, SIX1, SIX5, SLC17A8, SLC22A4, SLC26A4, SLC26A5, SLITRK6, SMPX, SNAI2, SOX10, STRC, SYNE4, TBC1D24, TBX1, TCOF1, TECTA, TECTB, TIMM8A, TJP2, TMC1, TMEM132E, TMIE, TMPRSS3, TNC, TPRN, TRIOBP, TSPEAR, USH1C, USH1G, USH2A, WFS1, WHRN

Column: mmc2.xlsx-Table_S6-Gene
Caption: [MIM: 220400], JLNS1 [MIM: 612347], and Wolfram (WFS1 [MIM: 222300], WFS2 [MIM: 604928]) syndromes (**Table S1**)  Data S1. Tables S1–S7
Genes (145): ACTG1, ADCY1, ADGRV1, AIFM1, ALMS1, ATP2B2, ATP6V1B1, BDP1, BSND, CABP2, CACNA1D, CCDC50, CD164, CDC14A, CDH23, CEACAM16, CIB2, CISD2, CLDN14, CLIC5, CLPP, CLRN1, COCH, COL11A1, COL11A2, COL2A1, COL4A3, COL4A4, COL4A5, COL4A6, COL9A1, COL9A2, CRYM, DCDC2, DIABLO, DIAPH1, DIAPH3, DSPP, EDN3, EDNRB, ELMOD3, EPS8, EPS8L2, ESPN, ESRRB, EYA1, EYA4, FGF3, FGFR1, FGFR2, FOXI1, GATA3, GIPC3, GJB2, GJB3, GJB6, GPSM2, GRHL2, GRXCR1, GRXCR2, GSDME, HARS2, HGF, HOMER2, HSD17B4, ILDR1, KARS1, KCNE1, KCNJ10, KCNQ1, KCNQ4, KITLG, LARS2, LHFPL5, LOXHD1, LOXL3, LRTOMT, MARVELD2, MCM2, MET, MITF, MSRB3, MYH14, MYH9, MYO15A, MYO3A, MYO6, MYO7A, NARS2, NLRP3, OPA1, OSBPL2, OTOA, OTOF, OTOG, OTOGL, P2RX2, PAX3, PCDH15, PDZD7, PEX1, PEX6, PJVK, PNPT1, POLR1C, POLR1D, POU3F4, POU4F3, PRPS1, PTPRQ, RDX, RIPOR2, ROR1, S1PR2, SERPINB6, SIX1, SIX5, SLC17A8, SLC22A4, SLC26A4, SLC26A5, SLITRK6, SMPX, SOX10, STRC, SYNE4, TBC1D24, TBX1, TCOF1, TECTA, TIMM8A, TJP2, TMC1, TMEM132E, TMIE, TMPRSS3, TNC, TPRN, TRIOBP, TSPEAR, USH1C, USH1G, USH2A, WFS1, WHRN
